Gene lists read by software from the paper's tables and supplementary files (Rummagene). Names were converted to human gene symbols, whatever the organism studied; row order is not kept.

Genes (38): ASH2L CBX1 CBX3 CBX5 CENPH CENPK CHAMP1 CPSF3 EHMT2 EZH1 EZH2 KDM6A L3MBTL1 L3MBTL2 L3MBTL3 L3MBTL4 LCORL MAX MED18 MED30 MED7 MORF4L1 MTF2 PCGF6 PHF1 POLR2D POLR2E RBBP4 RING1 RNF2 RPRD1A RPRD1B RYBP SCMH1 SFMBT1 SUZ12 TFDP1 WDR5
Column: mmc2.xlsx-Sheet1-Bait
Caption: development. These included confirmed and putative homologs of Polycomb, Set1/COMPASS, and G9a/GLP-containing protein complexes (**Table S1**)  Table S1. LC-MS Data for 33 Replicate AP-MS Experiments for 25 Histone Methylation-Related and Eight Transcription-Related Proteins, Related to Figure 1

Genes (276): ACAD11 ADNP AEBP2 ARID4B ASH2L ATN1 BACC1 BCL11A BCOR BCORL1 BMI1 BOD1L1 BPTF BRD8 BRMS1L BUB3 CARMIL2 CBX1 CBX2 CBX3 CBX4 CBX5 CBX6 CBX8 CDK19 CDK2AP1 CDK8 CENPH CENPI CENPK CENPL CENPM CENPN CHAF1A CHAF1B CHAMP1 CHD3 CHD4 CPSF1 CPSF2 CPSF3 CPSF4 CRCP CSNK2A1 CSNK2A2 CSNK2B CSTF2 CTBP1 CTDP1 CXXC1 DCAF7 DNAAF10 DPY30 DSN1 E2F1 E2F2 E2F3 E2F4 E2F6 EED EHMT1 EHMT2 EMSY EZH1 EZH2 FBRS FIP1L1 GATAD1 GATAD2A GATAD2B GPN3 GTF3C4 H3C13 HCFC1 HCFC2 HDAC1 HDAC2 HMGXB4 HNRNPC HNRNPCL1 JARID2 KANSL1 KANSL2 KANSL3 KAT8 KDM1A KDM2A KDM2B KDM5A KDM6A KMT2A KMT2B KMT2C KRI1 KRR1 L3MBTL1 L3MBTL2 L3MBTL3 L3MBTL4 LCOR LCORL LGALS3BP LIN37 LIN9 LRIF1 MAX MBD2 MBD3 MBIP MCRS1 MED1 MED10 MED11 MED12 MED12L MED13 MED13L MED14 MED15 MED16 MED17 MED18 MED19 MED20 MED21 MED22 MED24 MED26 MED27 MED28 MED29 MED30 MED31 MED4 MED6 MED7 MED8 MED9 MEN1 MGA MIS12 MORC4 MORF4L1 MORF4L2 MRFAP1 MRGBP MRPL22 MRPS27 MTA1 MTA2 MTA3 MTF2 MYBL2 NCOA6 NOP53 NSD3 NSL1 PABPC1 PALB2 PAXIP1 PCGF1 PCGF2 PCGF3 PCGF5 PCGF6 PDRG1 PFDN2 PFDN6 PHC1 PHC2 PHC3 PHF1 PHF12 PHF20L1 PHRF1 PIH1D1 PMF1 POGZ POLR1C POLR1D POLR1E POLR1G POLR1H POLR2A POLR2B POLR2C POLR2D POLR2E POLR2G POLR2H POLR2I POLR2J POLR2L POLR2M POLR3A POLR3B POLR3D POLR3E POLR3H POLR3K POLRMT PTPMT1 PWWP2A RB1 RBBP4 RBBP5 RBBP7 RCOR1 RCOR3 RECQL5 RERE RING1 RLF RMDN1 RNF2 RNGTT RPA2 RPAP2 RPAP3 RPL6 RPL7A RPRD1A RPRD1B RPRD2 RPS26 RUVBL1 RUVBL2 RYBP SAMD1 SAMD13 SAP30 SCAF1 SCAF4 SCAF8 SCMH1 SCML1 SCML2 SETD1A SETD1B SFMBT1 SGO1 SHPRH SIN3A SIN3B SKP1 SMARCA1 SMARCA5 SUDS3 SUPT6H SUZ12 SYMPK TADA3 TFDP1 TFDP2 TRIM28 UBE3D UBR5 URI1 USP7 UXT WDR33 WDR5 WDR5B WDR82 WIZ XRCC5 XRCC6 XRN2 YAF2 YEATS2 YLPM1 ZMYM3 ZNF512B ZNF608 ZNF644 ZZZ3
Column: mmc2.xlsx-Sheet1-Prey

Paper: PMC5031922
